Gene lists read by software from the paper's tables and supplementary files (Rummagene). Names were converted to human gene symbols, whatever the organism studied; row order is not kept.

Genes (10): CYP11B2 CYP21A2 CYP11A1 ITPR3 ACTB HSD3B2 CYP11B1 ITPR1 ITPR2 NPC1
Column: JAH3-14-e045554-T.nxml-Table_1-Target

Paper: PMC12684521
